Paper: PMC12534947
Gene lists read by software from the paper's tables and supplementary files (Rummagene). Names were converted to human gene symbols, whatever the organism studied; row order is not kept.

Column: 12866_2025_4354_MOESM1_ESM.docx-0-Samples
Genes (8): C2, C3, C4A, C5, C6, CD1A, CD4, SLC25A5
